Source: Rummagene, which extracts columns of genes from supplementary tables. Genes are given as human symbols even where the study used another organism, and not in the table's order.

Genes (7): RPL32 CLDN1 MUC2 OCLN CAT SOD1 IL10
Column: ao5c07219.nxml-1-Gen

Paper: PMC12631673
